Paper: PMC4317226
Gene lists read by software from the paper's tables and supplementary files (Rummagene). Names were converted to human gene symbols, whatever the organism studied; row order is not kept.

Column: prp20003-e00094-sd1.docx-1-Gene_Symbol
Caption: . Primer sequences for real-time PCR studies.Table S2. Probesests differentially regulated by dilmapimod 25 mg compared to placebo at 1 h post-dose (P < 0.01, FC > 1.3).Table S3. Probesets differentially regulated by dilmapimod 25 mg compared to placebo at 2 h post-dose (P < 0.01, FC > 1.3).Table S4. Probesets differentially regulated by dilmapimod 25 mg compared to placebo at 6 h post-dose (P < 0.01, FC > 1.3)
Genes (41): ANAPC5, APOBEC3F, APPL1, ARHGEF39, BICD1, CACNA1D, CEP20, DERL3, DIS3L, FAM174A, FNDC3B, HILPDA, HSPA14, IL1RAP, KANK1, KIDINS220, KLHL9, LCMT2, LPP, LYVE1, MARCHF1, MCTS1, MTAP, MYO16, ORMDL1, PARP15, PBRM1, PLCB2, PMS1, PPP2R3A, PRKRA, SAP18, SLC22A17, SMARCE1, SOX13, TMX1, TPM1, TUFM, UBR2, URB2, XPNPEP1

Column: prp20003-e00094-sd1.docx-2-Gene_Symbol
Genes (74): ACTR8, ACVR2B, ADAP2, ADM, ANO9, ATP5MJ, ATP6V1C1, ATPAF2, C4B, CAPRIN1, CARD8, CARD9, CASP9, CCDC88A, CCL8, CDCA5, CEBPD, CPSF1, CTC1, CWC25, CXCL1, CYP4F3, DYNC2I2, EIF4G2, EMC1, FAM174A, FAM184B, FHIP1B, FNDC10, FRMD4B, HARBI1, ICAM1, IL1B, ING3, INSC, KRABD4, KREMEN1, LPAR4, LPP, MACF1, METTL22, MTO1, NFIL3, NLN, OSGIN2, PVR, RBMS2, RIDA, RPP25, RSU1, SAFB2, SLC16A10, SLCO4C1, STAM, SUPT7L, TCF7L2, TDRD7, TESMIN, TLR1, TLR6, TMEM71, TREML2, TRMT1L, TSEN54, TTC17, TXNL1, UTP11, VPS33B, WSB1, ZKSCAN4, ZNF438, ZNF519, ZNF778, ZNF839

Column: prp20003-e00094-sd1.docx-3-Gene_Symbol
Genes (156): ABTB3, ACSL1, ADGRE3, ADM, ADPRM, ALG10B, ANAPC10, ANKH, APOBEC3A, ARHGEF9, ATF1, BAG4, BAG5, BCL6, BST1, CA5B, CARD6, CARMIL1, CAV1, CCL8, CCNK, CD200R1, CD300LB, CD47, CDC42EP2, CEACAM3, CFLAR, COX7C, CREB5, CRK, CXCL1, CYP4F2, DNAH17, DOCK5, DYSF, EGLN1, EML5, EPB41L4A, ERLEC1, F5, FAAH2, FAM174A, FAM20A, FANCI, FCGR1A, FOSL2, GATAD1, GK, GUCY1B1, HELLS, HNRNPH2, HNRNPR, HOXA3, HSPA6, HTATSF1, IFT38, IL17RA, IL1B, KAT6B, KIF13A, LDAF1, LDLRAD4, LILRB1, LILRB2, LIPA, LRG1, LTBP1, LZIC, MALSU1, MAP3K20, MBD6, MCEMP1, MLLT3, MMP9, MON1B, MOSPD1, MPL, N4BP1, NADK2, NAIP, NAMPT, NEFM, NLRP12, NPL, NRG1, NSRP1, NT5E, NUTF2, NXPE3, OSCAR, OTUD4, PADI4, PALB2, PCCA, PDE5A, PDE7B, PELI1, PERP, PHF21A, PIAS2, PIK3AP1, PLEKHM3, PLK4, PPM1K, PPP2R5C, PRMT2IP, PROK2, PRPS1, QPCT, RAB22A, RAB24, RAD1, RALGAPA1, RBM47, RBP7, RCAN3, RNF24, RPL22L1, RPL7, RPP30, S100A9, SLC11A1, SLC22A23, SLC22A4, SLC26A8, SLC2A3, SMARCA2, SMIM8, SPON1, SPRYD4, STAT1, STAT5B, STEAP4, SVIP, TFAP4, TGOLN2, TLE3, TLR1, TMEM242, TMEM272, TMEM88, TNFRSF10C, TNFSF10, TRIM25, TRMT2B, TSHZ2, USP34, WASF3, WDFY3, WDR33, ZNF146, ZNF160, ZNF275, ZNF519, ZNF585B, ZNF677

Column: prp20003-e00094.nxml--Time_point
Caption: potentially explain the gene expression changes caused by dilmapimod; the results are shown in Table**4**  Upstream cytokines and transcriptional regulators predicted1 to be effected by dilmapimod treatment2 hIL1BTNF6 hIFNGIFN gamma (complex)NFkB (complex)IRF1IL1ATNFSF11
Genes (6): IFNG, IL1A, IL1B, IRF1, TNF, TNFSF11
